Gene lists read by software from the paper's tables and supplementary files (Rummagene). Names were converted to human gene symbols, whatever the organism studied; row order is not kept.

Genes (6): CD19, CD24, CD27, CD38, CD5, PTPRC
Column: 41598_2023_47742_MOESM1_ESM.docx-2-B_cell_subsets_panel
Caption: them. Finally, a total of 197 patients were included in the analysis. Supplementary Figure **S1**  Supplementary Information

Paper: PMC10682455
